Paper: PMC2048978
Source: Rummagene, which extracts columns of genes from supplementary tables. Genes are given as human symbols even where the study used another organism, and not in the table's order.

Column: 1476-4598-6-54.nxml--Symbol
Caption: Prediction Analysis of Microarrays (PAM) algorithms to the 86 differentially expressed miRNAs and mRNAs: **2**  Predictors of microsatellite status identified by Support Vector Machine and PAM algorithmsmiR-223miR-155 (BIC)FAM84AVMD2VAV3MT2AKIAA1718miR-191PPP1R14DTDGF1CCDC68GTF2IRD1AREGKIAA1219miR-032GNG4H2AFJNKD1GGHC13ORF18RNF43K6HFPLAGL2miR-025miR-092-1miR-092-2miR-093-1
Genes (17): NKD1, CRIPTO, MT2A, GTF2IRD1, RALGAPB, KRT75, LRATD1, RNF43, CCDC68, PLAGL2, H2AJ, GNG4, BEST1, GGH, PPP1R14D, VAV3, AREG
